Paper: PMC12480577 (part 2 of 7)
Gene lists read by software from the paper's tables and supplementary files (Rummagene). Names were converted to human gene symbols, whatever the organism studied; row order is not kept.

Column: 41598_2025_18678_MOESM6_ESM.xlsx-Main_3B-_set_analysis-Unnamed_5
Genes (1844): RDH10, FCHO1, INCENP, EVA1B, SMIM29, MIF4GD, FANCB, PLK1, ESPL1, PXK, TGIF2, NENF, GEMIN8, NBAS, ABRACL, ADGRL1, CLIP4, ATOH8, FXN, ARHGEF9, TMT1B, TNFRSF11A, MRTO4, PIGV, H2AZ1, DACT1, CDK2, C12orf43, INO80C, FAM13C, RANBP3L, SNX29, KLF4, NXPH4, GINS2, FOXO3, CYP4V2, WRAP53, ATAD2, TBC1D17, RBMS2, TGFBI, ZGRF1, FTL, CHAF1A, ST6GALNAC2, MCM7, CORIN, CACNA2D3, ZNFX1, MR1, ABLIM3, SAPCD2, MRPL22, BEX1, STMN1, VEPH1, PIWIL4, FAIM2, TKFC, ALPK1, CHADL, CELSR3, RARG, PTGER1, CDC25C, PLXDC1, HSD11B1, GTSE1, DLGAP5, CKAP2, USP53, INMT, NEURL2, C11orf91, GSG1, EPS8L2, TLN2, SPAG5, SLC27A1, PYROXD2, FAM107A, KCNK15, NCAPH, EFNA4, MDP1, ZFPM2, PEX12, MFNG, AQP1, CDT1, COL10A1, FANCG, ZNF850, IQCH, ANKRD34A, CEP78, ABCB4, ERAP2, FRAS1, HPSE, DDX39A, PRIM1, TMEM187, TAS1R1, SLC43A1, ROBO2, CENPF, BTBD2, CYTH3, MAP3K7CL, MRO, LRRC1, RAD51, ATG4A, MYO9A, TMEM232, ADGRL4, SPINT2, CDC45, ID3, MCM8, CCDC3, PHYHD1, CDC20, TLR1, ALKBH2, CCNE1, SPEF2, SPG11, SPINDOC, SNAP23, TRIM2, HOXB5, AK7, INHBE, GLIPR1L2, TNFRSF10D, TNK2, PRXL2A, PTK7, ADAMTS18, ZSCAN18, PWWP2A, MT-ND4, PABIR3, RRM2, TMEM237, SLC35E2B, MFSD2A, CLEC2A, ADGRA2, MAP6, NUF2, PROS1, GPRASP1, APBA2, PBK, HSPA8, HNMT, ANO7, DNAJC9, MERTK, RTN4RL2, BBS12, STXBP2, SPTBN5, GPSM2, HPS5, ANKRD22, FAAH, STARD5, MAMDC2, MCOLN2, HMOX2, SPINT1, SACK1D, SRPK3, PM20D2, RASL10B, SLC40A1, IFITM1, GOSR2, RAB17, H2AX, MECOM, DNALI1, TAF5, FZD2, PLAAT4, DNAAF9, AP3B2, CDH5, DPY19L1, MAP6D1, ALDH6A1, SLC12A8, CFAP300, MTF2, FRMD4A, UCHL1, PASK, S1PR1, DCTPP1, FOSB, FAM53A, KCNQ3, OSR2, GDF15, BMAL2, B3GLCT, PROSER3, DNM1, CYP27A1, PRX, HSPA12B, PLPPR3, PNO1, PITPNC1, LFNG, LIMS1, H1-0, CIAPIN1, MMP12, FRMD4B, ANKH, FPR1, COL14A1, PGPEP1, C14orf93, ZCWPW1, ARHGEF6, COL15A1, TAFA2, ABCA2, NPTX2, PKMYT1, ENPP5, CD7, CENPW, CPAP, TP53TG3D, PRRX1, F10, ASPA, SNRPG, SMTN, ERICH2, SLC45A1, PCDHGA4, PIK3R1, RGS16, ALG10, ASNS, KIF11, IDUA, DNA2, TMSB15B, DDIT4, BMPR1A, CDHR2, DPYD, LMNB2, XRCC2, SSX2IP, RIBC2, VGF, RBL1, C5, CENPA, CCDC8, PNRC1, ACSS2, PRKN, LOC105373989, KISS1, CBX1, DNAH5, FMO3, EPS8L1, MFGE8, PALMD, ITPKA, ARL6IP1, PCDH18, MOB3C, ITGA2, TDP1, UBE2L6, TSPAN10, KAT2B, NECTIN2, ZNF711, ETV6, NOP16, PTGIS, LYPLA1, RHOQ, ABTB3, TMEM100, DRP2, CLSPN, SLC9A7, CCNF, PCK2, FOXL2, SASS6, ZNRD2, BCAS4, PLPP1, TTLL7, TFPI2, LRRC70, NRM, EIF4EBP3, BMX, FLRT3, GEM, RPL22, SLC16A7, RAB8B, STAT2, CYBRD1, PNN, KAT6B, AUNIP, ZCWPW2, CYRIA, TAC1, NCAPG2, BASP1, CPT1C, PGAM5, ANP32E, CACNA1H, NTM, MDK, TCEA3, RNF157, ENTPD7, PDPN, CCL26, LRRK2, SLC45A3, XPC, OLFM2, RPS26, ALS2CL, PFKP, TRPC6, TAF13, CBFB, MAP3K5, IFFO1, ECT2, PRKD1, PCDH9, SEPTIN9, PSMD11, PHACTR2, GBGT1, ANGPTL2, ANKRD65, PIWIL2, IL21R, PCLAF, TRPV2, CLIP2, RFC3, TPBG, ACOT1, RFC5, PIK3R2, CD72, PRUNE2, FMN1, SPARCL1, CDIP1, WHRN, DZIP3, CACNB1, LURAP1L, CHTF18, MELK, CTF1, CNTNAP3C, RGS17, PC, NSG1, OIP5, LY6E, ZC3H7B, CRYBG1, COXFA4L2, MTX3, CDKN2A, CENPK, HSD17B8, LIMD2, LUM, ASPHD2, SPIN3, BTN3A2, PTTG1, SPNS2, SESN2, LYRM9, AASDH, SORL1, FAM124A, CRAT, STAMBPL1, CCDC138, TCEAL7, ANK2, KNSTRN, NEIL3, CNTNAP3, ZSWIM1, DEPDC1B, CHORDC1, NAALADL2, COL4A5, ZFP28, GINS1, WDR19, DENND2A, IGDCC4, ZNF107, COLGALT2, DPYSL4, NEK2, MTUS1, ADGRB1, ITGA11, LRRC8C, CXCL6, SEMA3E, ASB9, LMOD1, AR, HACD4, LRR1, PIERCE2, NEK9, KNL1, PRKCH, CENPI, SLC46A3, C11orf96, RHBDL1, CUBN, SLC17A7, PJVK, RASGRP2, TMEM91, ASRGL1, GPSM3, PSD3, FABP5, DENND4C, SCD5, SPRED1, RUMY3, ARHGEF2, DYNC2H1, AURKA, DBP, TMEM156, PLCD3, CDK20, ADCK2, PTPRG, TRIM36, FAM222B, HFE, FBXO8, BUD13, ACSBG1, UHRF1, CHAF1B, SERPINB2, MT-CO3, EML2, SLC39A11, YAP1, SGO2, KCNMA1, ZDHHC1, WDR31, ADRB2, BCL9, RUMY2, ERCC6L, AQP9, SOD3, PRSS3, POLI, SLC44A1, TARDBP, FAM13A, KIFC1, PTK2B, HLA-C, RGMA, CYP11A1, NT5M, MPV17L, OSBPL6, TK1, MYO18A, DPYSL3, TNFRSF19, NCALD, EXO1, SHISA9, VAMP1, KIF23, EPHA2, CKAP2L, ASH1L, FABP4, PPIL6, NAA80, ACTMAP, SP8, JMY, RSPO4, TRIB3, TMEM238, CNOT6, TAF1, LIPA, THNSL2, FAM222A, TTC39B, PCDHGA12, MYEF2, PCDHGB7, LRATD1, ZNF358, POLQ, DOCK7, DMGDH, CENPE, CXCL1, TK2, LTK, CLTCL1, EPHB3, RBPJ, FBXO41, SH2D3A, FNDC5, TAMALIN, ENKUR, PRRG1, PPP1R14A, EBI3, HELLS, BEND6, CSF3, NDN, POLA2, IL17RD, RBM38, HNRNPA3, TMEM220, RMDN2, EPHX2, HMGB3, SLC1A4, PRKAR2B, MFAP3L, BIVM, GCLM, KIF4A, SORBS1, PSRC1, B4GALT6, GAA, MFAP2, PIEZO2, SLC67A1, SRGAP3, PNP, MACROD2, DHRS3, SMAD6, KRT8, ICA1, CCNB1, PHGDH, TAL1, MOSMO, ANKFN1, LY6G5B, P2RX6, RNF24, PLCD1, ZNF425, ZNF197, LIN9, PTTG1IP, UTY, SDC2, MT-ND2, SDC1, ASPNAT, RCAN2, HEPH, LGALS3, CDCA7, KIF14, DEAF1, CCDC170, IFIT2, RNF150, KIF2C, TBCK, CUL7, GFRA1, SEMA4D, NRIP3, TRIP13, CDON, INO80, SHCBP1, SNRPD1, NFIB, NOLC1, DLK2, RAPH1, LTBP1, ZWILCH, ECM2, RRM1, TIMP4, KPRP, TOPBP1, PEX5, SSC5D, PINK1, TPX2, ZKSCAN7, PCDHGA3, HAGHL, DKK2, PLEKHH2, RAI14, PNPLA7, PPL, TENT5A, SELL, ITGA5, SLC6A15, VWA8, MT-ND1, SLC22A17, KLF15, SPTBN4, MANBA, CENPM, HSPB6, FAR2, SPHK1, TNRC18, PHETA1, CEP128, OMA1, NDRG4, RANBP1, HCLS1, GAS6, HSPB7, IGF2BP1, MT-ATP8, UST, BIRC5, EGR2, GLRX, MDFI, SLC37A1, ZNF70, WDR77, KLHL6, STK26, MYCT1, DDIT3, GALNT14, SUV39H2, TYSND1, ZNF91, CDKN2C, SH3BGR, ECM1, DOCK11, AKAP19, SPATA17, TGFBR3, MT-ATP6, PPM1N, DEPDC1, RCBTB2, ZNF333, ATAD3B, GCNT2, STAB1, EZH1, H4C11, TCF7, MLLT3, SPON2, FAM20A, KIF18B, PSMD12, TNFSF12, STRIP2, PLXNA2, EYA2, EBF3, ADIRF, TEK, MPPE1, LARP6, RAD51AP1, CASP6, CHD7, ATP2A3, TMPO, C19orf47, NCAPD2, EPHX1, RBM14, MKI67, MACROH2A2, SMIM19, DYNC2I1, FANCC, CPQ, UBL3, DIAPH2, DHFR, DTL, IL13RA2, NTNG1, MAN2C1, GSTM1, PSG5, MT-ND3, ATAD5, ISYNA1, TMEM106A, SMC2, MIS18A, NIBAN1, HABP4, SNX33, TMEM204, KPNA2, ABHD14B, KDM5D, CAB39L, SEPTIN1, MVB12B, AVPI1, TUBD1, SLC26A4, TOX2, TPD52L1, MLKL, CDCA8, LONRF1, SERGEF, DBF4B, PCDHGA9, ARL9, METRNL, PCDHGA10, FAXC, HOXA11, ANGPTL1, FSTL5, HES2, CEP55, BAMBI, RPS6KA1, MT-CO2, B3GALT9, NFKBIL1, ECSCR, ACOXL, STK33, HDDC2, RTN2, HOXA9, HSPA6, ARMH1, TEDC2, TBC1D32, PRR29, ESCO2, ZNF860, CFAP45, C18orf54, NUSAP1, SLC7A8, SLC43A2, SPON1, FAM111B, CDK5R1, MCMDC2, CD2AP, MILR1, CDCA4, PLIN2, ZNF446, PCCA, PAFAH1B3, MASTL, CCNE2, CAT, ENPEP, ZNF667, NUP210, PMEPA1, SIRPB2, VSIG1, LRBA, RNASEL, DNAJA1, TYMS, ARHGAP11A, MPP7, HOGA1, ZSWIM6, MMS22L, SELENOP, DDI2, EVC, VASN, MYBL2, CDKN3, CFD, PTPRD, TSLP, ACCS, DENND6B, S1PR2, GTF2IRD2, ITGAV, PTGER2, CKS2, KRT15, MAL2, COL21A1, MAGI2, FGF1, ENO4, STEAP4, LOXL3, DNMT3B, SNRPF, USPL1, C1QL3, TMSB15A, MTSS2, GLI3, VAT1L, SNRPN, MEX3A, FAM228B, MGMT, APLP1, BEND3, HSD17B6, SUGCT, FZD1, PSG4, CPNE5, DYNC2LI1, RDH5, HMGN2, UBE2C, GALNT16, ZNF675, MSC, SIX5, SPTBN2, RASGEF1A, HS6ST3, MOCOS, ANKRD35, PGAP4, KLHL4, CDKL3, RHOJ, SKA1, RANGAP1, CFAP57, PTGES3, ULBP1, DEPDC7, MAD2L1, SYP, CDCA7L, TCEANC, RNF213, LYNX1, DENND11, IGF2R, FANCD2, GPM6B, MARCHF3, MAP7, CLEC14A, MDC1, SLC26A2, PSMB8, ARHGAP12, TIMM17A, SLC7A6, PCOLCE, PCNA, NR4A2, PPM1K, TMEM42, GINS3, C14orf132, RECK, TSPAN14, PTPRS, SNCAIP, FBXO5, MSX1, STMN2, GLUL, CDKL1, GATA2, PORCN, CILP2, POLH, GALNT5, PEMT, MTFR2, NPAS3, NCOA2, ADGRD1, SCG2, CHST11, L3MBTL3, PCDH10, CHN2, TMEM35A, THRB, CACNG6, ANKRD55, CCDC15, TRNP1, APOBEC3B, ZNF695, TROAP, RNF227, PTPRH, VPS13B, CTNNAL1, RHEBL1, PHKG1, ADGRE5, TNS1, PRAG1, CHRNA5, ACKR4, REPS2, CDCA5, RNF32, TLE1, SCN5A, C16orf86, CARF, BRCA1, IFITM10, POU6F1, TEDC1, GSTM5, NEK8, KDM4C, SYPL2, KIF26B, SOX7, HGF, RAB33A, MTBP, ZNF536, METRN, PRKG2, GGH, PARP8, SEMA3G, ERG, POLE2, POC1A, PTMA, BST1, TRIM66, PCED1A, ODAD4, CAMK4, NIM1K, CELSR1, SREBF2, CDKN2B, PMM1, AKAP12, ZC3H12A, EPHB6, CNTNAP3B, TIMELESS, RFNG, GJD3, THBS2, KIF18A, MPZL3, HECW1, PKIA, ARID5B, TTC39C, MAPK8, NRG3, ZFP36L2, H2BC21, DNAI3, CH25H, ZSCAN31, NECTIN1, NPHP4, SLC35H1, LIAT1, HIF3A, CYCS, SHROOM3, SLC25A13, BCR, SEC14L5, DIPK1A, NCEH1, RASSF7, AMIGO2, ZFHX4, MYO1D, SCN1B, CENPH, GJC2, HNRNPAB, CAPN14, INSC, RHBDD1, IP6K3, ALDH1L2, TEF, AKAP6, SLC7A5, LVRN, PARPBP, SAMD12, MCM4, SPC25, ZDHHC13, TACC3, PCBP3, ATF4, E2F1, FZD8, SH3KBP1, EDA2R, SACK1H, USP9Y, CFI, LPCAT2, HAND2, EFCAB6, SLC25A34, MFAP5, SYT7, MICAL1, MT-ND5, APOD, ZNF497, RCOR2, SATB1, ANXA11, LSM11, FIGN, PRKCQ, PHLDB2, DSN1, TBC1D30, ZBTB47, TNNT1, TMEM268, ALDOC, SLC1A2, DNAH8, SPRED2, DNAJC12, REC8, PLP1, ZNF395, MAP1A, CD248, PECR, MMRN1, ADRA1B, BRIP1, PWWP2B, PRPH2, ID2, GPNMB, NNAT, CKAP4, DENND2B, NDUFC1, KIF4B, PCSK4, JAG2, RAD54B, TFEC, DCHS1, RASIP1, MINDY1, AKNAD1, MYRF, SHC3, HMGB1, FGGY, SLC13A3, MINDY4, TMEM198, CRABP2, POLE3, SYTL2, ITGA7, STK32C, POP1, NEB, TBC1D8, MEGF10, HAUS5, PLEC, VGLL3, MZF1, CAVIN2, LOXL4, MT-CYB, HPDL, PDE3B, KAT6A, CDCA2, KCNG1, ACAP1, PIMREG, PGM2, ARHGEF17, MT-CO1, TNS3, PPM1M, CXADR, LRRN4CL, FAH, H2AC25, LETMD1, USB1, NRN1, RNF112, MMP10, APOBEC3G, NECAB1, NFIL3, POMC, FOXF1, PPARG, SHMT2, S1PR3, PBX1, SPOCK2, SMIM10L2B, CDC6, RNASEH2A, TONSL, ARHGAP11B, MCAM, TOMM40, FLT3LG, STKLD1, RPS27, VAMP4, ELMOD1, VRK1, CTSV, MYOM3, TCOF1, DBNDD1, CLGN, TCEA2, FMO2, NDC80, LMF1, LIMS3, STN1, PTP4A3, ADAM32, BCAS3, PCDHGA5, CDC14C, CPEB1, MCF2L, RIPK4, DUSP15, VSTM2L, ST8SIA5, ACYP1, DCBLD1, ERP27, DDIAS, RBM8A, SKA3, HMGN3, GSTM4, PDE4B, KIAA0825, TSC22D3, GSTM2, LAMC2, LIPC, DNAAF3, NCAPG, CSF2RB, RAD54L, ZNF888, TLDC2, ACOX2, GLDC, SHANK1, SEMA6C, FANCA, ADH1B, TRIM59, HNRNPH1, TAF1L, ATP9A, PCDHGA7, IL13RA1, KLF9, CD83, ZP3, CLYBL, IL18R1, ATM, DBT, DYNLT1, RAB37, EAF2, DONSON, ARSG, KCTD4, TAF7L, KMT2A, APC2, HOXC10, GPC6, RTP4, PTPRQ, CCSAP, OSGIN2, THBS4, SLC49A3, AKNA, SYBU, KCNIP3, LIG1, GRAP, ZNF257, NRGN, SPEGNB, ZNF124, FEN1, PINX1, CENPO, C3orf18, PEX11G, NPB, BLM, PODXL, SULF1, PLAG1, TPPP3, RNF19B, DIAPH3, KIAA1549L, RCC2, FURIN, SHE, CCDC191, KIF15, REV3L, SNCG, NRARP, MTURN, MAPT, CABLES2, NAB2, ASPN, FGD6, ZNF558, WDFY2, COL8A2, FANCM, KCNAB2, EFHD2, REEP2, TRAIP, WIPI1, GMNN, NEK7, TMEM25, NFIX, CNIH3, ELAPOR2, CEP350, MID1IP1, B3GAT3, PTBP3, GALNT7, CTH, PTPN13, LOXL1, SPDL1, SLC16A1, OFD1, MND1, RTL5, NTSR1, RASSF5, GRAPL, CITED4, HHEX, CDCA3, RBPMS2, MAP7D2, SMAD9, MYO6, TEP1, PHACTR4, S100A4, PRICKLE2, PLAC9, UBE2T, SUV39H1, PRELP, AGTR1, EME1, H2AC6, TMEM8B, CEBPB, MT2A, PDLIM2, NUDT6, SLC19A1, OSMR, SMC4, PPARGC1A, ARHGEF39, SPOCK3, KIF24, ADRM1, FAM107B, MPZ, STIL, CIP2A, WFDC1, TMEM150C, CMTM7, MMP17, QPRT, CCDC137, SGCD, LRRC23, HROB, SLC27A5, ADGRE2, RASL11B, RETREG1, ST6GAL1, VDR, SLC35G1, ALPK3, JPT2, TMEM116, METTL25B, SLC27A3, IL11, LYPLA2, CARD6, MYO1B, STXBP6, FAM149A, ITPRIPL2, TRPM4, SMO, CAP2, LNPK, SOX17, CENPN, DNAH11, ADAMTS8, MKNK2, A2M, SNX32, HAND1, MGP, STEAP3, SLC22A15, XPNPEP2, NIPAL2, HDGFL3, HSBP1L1, PTER, TIMP2, ADCY9, CIPC, PAPPA, LMBRD1, NFXL1, ETV1, OPLAH, CD109, GLUD2, FANCI, EFNA5, PSG1, GALM, RASSF3, ERC2, SSBP2, SNCA, POLR1G, CD79B, TSPAN8, SPATA18, ZNF648, PARP3, ST8SIA1, CADPS2, SEC14L1, BMPR1B, CLBA1, TBX5, FAM86B2, PLA2G6, HLA-A, NUAK2, ATP6V0A1, SCARF1, CEP72, CUEDC1, TDG, COL8A1, BCL6, FOXM1, ITM2C, CD14, HLCS, KIF22, TBC1D19, GNG7, LUZP1, RBP1, TMEM158, CORO1A, NASP, THRA, ZYG11A, ERRFI1, SSPN, WDCP, GATA3, ZNF618, ACAD10, LTBP4, SETDB2, MT-ND6, CD163L1, EBNA1BP2, RACGAP1, ARHGAP17, GHDC, GINS4, SNED1, CILP, LAMA5, UBE2S, NDRG1, TMEM53, KIF6, LMO4, PLEKHA2, NAALADL1, CENPP, NR1D1, CENPU, FGFR3, KIF21A, WDR76, SFXN1, VEGFA, SEPTIN4, KLHL35, MAP2K5, NDC1, MTFP1, TIGD6, ARAP3, NBEA, TSPAN12, MYH9, TEC, ASAH1, MBP, IGFBP5, FASTKD5, WDHD1, CPNE7, DNAI4, HJURP, CDH24, PAPPA2, JDP2, EXOSC9, LMNB1, DEPTOR, DACT3, SGO1, RPL3, IRGQ, ICAM5, NRG2, CDC42EP3, ALCAM, RUMY1, PLEKHG3, C4orf46, ZNF883, DNAJC6, PRC1, SAMHD1, FAM43A, NAA40, KREMEN1, NOVA1, GDF5, IFIT1, SAXO4, GALNT1, VIT, GTF2IRD2B, CCT6B, MAP3K1, SLC33A2, DBF4, APOBEC3D, ACTA2, MOXD1, APAF1, LPCAT1, KIF20B, TRIM5, PLK4, PHLDA1, ZNF670, FAS, MMP19, RASSF9, KCND1, BRCA2, NUDT12, ZFP36, HMGB2, TRPS1, CENPQ, ACBD4, KLHDC1, TMEM52, KLHL25, BUB1B, IL20RB, IL17RC, FGF5, TMPPE, CYTL1, SMS, ARL4D, SMKR1, GPR75, RPS6KA2, AHNAK2, CDHR3, CGAS, AGAP1, PDE8B, PSAT1, ZNF669, TRIM7, PCDHB9, ORC1, HMMR, RELN, MN1, CDC7, LHPP, SFI1, CDCP1, DIRAS3, PLEKHF1, NEK1, TACR2, CCDC181, ENTREP1, BCL2L12, CFAP299, EZH2, GPR143, PSMC3IP, RECQL4, CSPG4, MCM10, ICAM2, ANO3, PABPC5, FAM20C, SQOR, CASP1, ZWINT, TTK, ANO8, PLEKHA4, CRACD, ERCC5, PCDHGA2, ASIC1, PNMA8B, E2F8, STK32A, ECHDC3, CEP152, GLYATL2, ZC3H6, NOX4, PFKFB2, CDK1, NRXN2, MRGPRF, HSPB3, CLMN, BCCIP, CIMAP1B, ENY2, ENOX1, VAMP8, LEPR, CLCN6, HOXB9, PLK2, RUBCNL, FABP3, LDHC, CDC25A, NHSL1, MAP9, FIGNL1, TRAPPC6A, PFKFB3, SECTM1, ARHGEF35, MCM3, SPC24, ZNF367, PARP10, THY1, FSD1, ORC6, NLGN4Y, ACER2, SMARCD3, CMKLR2, EGFL7, TPCN1, AARS1, RCSD1, FNDC11, PEX7, DLG3, HAPLN3, AKAP5, KIF21B, NOP53, RNH1, IL7R, E2F7, TM4SF1, ARHGAP26, ZCCHC10, EPS8, SLC25A29, SLC2A11, DMC1, TRPC1, ZFP92, CASP2, FRMD3, ZHX3, MCM5, TRANK1, GARNL3, NR2F1, MTSS1, KIF20A, TRPV4, MST1R, TENT5B, S100A5, PHEX, ZNF823, ISG20L2, TBX4, LAPTM5, BAG2, MAN1A1, ADM2, ILF2, RUMY4, MCM2, CFAP157, ALYREF, ADGRA3, HEXIM2, NEMP1, SYNE3, LRRC4, MMP16, PRR11, HSD3B7, AGMAT, GSN, SRPX, LBR, ERMAP, RIN1, CCNB2, GGT7, LOC102724334, PTGDS, PPP1R3C, F8, HOXC9, CCNJ, HOMER2, HAUS8, IL11RA, OLFML2A, ACY1, CSDC2, CATSPERT, FBP1, CAMK2D, PCDHGC3, WNK3, PACRG, CA13, RGS9, CYB5D2, SWAP70, SRSF2, RIPOR3, CCNA2, HSPH1, IFIT5, ANKLE1, CLEC3B, ASF1B, TIMM8A, ZNF501, CKS1B, RFC2, AURKB, PIK3C2A, PRLR, BUB1, CCNJL, BORA, VPS37D, MAP3K21, INHBB, RPS4Y1, SLFN5, LIMS4, E2F2, CHAC1, CPXM2, GUCY1A2, S100P, FAM110D, MAP2, KCNT2, SPRY1, ANLN, FIRRM, UBA7, TMEM129, TOP2A, H2BC9, EVC2, LYST, POLR3K, SAMD5, DUSP4, GLI4, ZNF33B, EPHB4, NCAPD3, PLEKHO2, COPZ2, NALCN, PDSS1, MXD3, NUP35, MATN3, MASP1, ADPRHL1, KNTC1, SMAD3, TMT1A, GXYLT2, CEACAM1, TRUB2

Column: 41598_2025_18678_MOESM6_ESM.xlsx-Main_3B-_set_analysis-Unnamed_6
Genes (1090): DPH5, SPSB1, PDZD2, RETSAT, H1-2, SLBP, C4orf36, ZBED4, CFAP263, TRMU, DRAM2, FCSK, MARCKS, ACYP2, PRR19, ZNF524, XNDC1N, CCDC183, ADCY1, MXRA5, LDHD, PCDHA7, U2AF2, CDKN2D, LRRC37A, TMEM102, ANKRD6, LYAR, PRKAG2, RASL12, IQSEC2, TMOD2, ZDHHC4, SHROOM4, ABAT, CEP43, ASXL3, RIPOR2, H2BC11, SEMA4B, PHLPP1, NOL9, ARMCX4, ZNF778, DDI2, AGPAT1, ADAMTS6, MAPKAPK3, PABPC1, PACS2, PABPC4, RABGAP1L, PTCD2, TM7SF2, STAG3, TNFRSF10C, FAM81A, ALDH1A2, CRTAP, CARD14, ITGB2, TNFSF9, FBXW5, DTWD1, HOXB4, ABHD13, AREG, TESMIN, PACSIN3, ARMC9, KDM1A, IQCB1, AMACR, PTBP1, KIF3B, YWHAG, UFSP1, LCOR, STMN3, SEMA5A, FBXO36, PODNL1, ARHGAP29, ZNF852, LARP4, RAB23, FKBP8, SDHAF3, FDPS, SLC35F5, DOK1, CRPPA, TMEM150A, SLC29A4, AHDC1, SMARCD2, PHYH, SCRN2, SMIM10, ABHD2, EPB41, SH3RF2, P2RX5, GHR, MMP11, DDX51, DNAJC13, PLEKHA7, SLC25A23, HS1BP3, RRP1B, MCEE, FYB1, FAM174C, H4C14, DUSP19, COPA, PGRMC1, PHLDB3, ASTN2, CTSD, CXCL3, PDE4A, IGFBP3, RADX, MYBPH, RPSA2, ANTXR1, METTL23, BRD3OS, RPS19, FAM131B, SNRK, ENTREP3, GAREM1, C1orf198, BCAS1, SCLT1, CNNM2, SLAIN1, C19orf73, TBC1D8B, SRRT, AKAP8, VXN, ENDOV, FRRS1, ARHGEF19, FLT4, DGCR8, ST6GALNAC3, ZNF586, KCNC3, PCDHGA1, FLNB, NME1-NME2, LUC7L, KLHL18, ZNF32, ENPP1, TMEM219, NFATC2, ACBD7, SLC19A2, EEF2, HMGCR, CUL9, MAGOH, OAS2, TBC1D4, RPL35, FLRT2, PRR7, TRIL, VTI1B, RMDN1, ESAM, FMO4, IRF6, HBA2, PSPC1, RPS12, TLCD1, DMTN, HADHA, NUDCD1, C1orf56, USF2, SCFD2, EBF2, KBTBD3, ASGR1, RNFT2, C17orf107, SLC48A1, FAM227B, ABHD15, SPSB2, YRDC, HMGCS1, IFI27L2, SELPLG, BTG3, CHPT1, ZNF587B, ZNF326, CXCL2, CYB5R2, C11orf65, HYLS1, ZC3H12B, LRP1B, HIBADH, TXNIP, RNF180, GDE1, COL12A1, HOXD1, DRAXIN, RTN4RL1, SEMA6B, RAB31, TFAP2A, GPR161, NUDT22, ZNF207, TCEAL3, U2AF1, PLAUR, MORN4, ACOT2, ARHGAP31, NOTCH1, DHCR24, DIPK1B, DES, GLUD1, ARHGEF40, PLCE1, CCDC142, DOK5, GLB1L2, MYORG, DIPK2B, GPR157, CMTM1, CCNB1IP1, NMRK1, BTN3A3, HNRNPD, SEC16B, TBC1D16, ARHGEF10L, ZNF469, FUS, ZNF563, ADAMTS15, PIM3, SERPINI1, RPS14, INSIG1, CEP89, HOXD9, HAS2, DDX17, INPP5D, SIDT2, PCDHGB3, CD63, ERGIC1, PABPC3, PLAAT3, TAF10, AKAP3, NECAB3, COL17A1, PHF10, ZNF512B, TSTD1, RPS6KA5, DHCR7, ITIH5, MYO1F, PRXL2C, AKT2, ABCB1, PLBD1, LPIN1, TUBE1, CFAP54, APEH, PTPN3, ZNF587, ANXA4, DALRD3, FBXL15, ZNF543, FAM111A, CCDC85B, PCDH1, RPL4, IFT70B, EXOC3L1, ZBTB18, SAMD4B, ICOSLG, ST6GALNAC5, H4C15, NR1I3, SRRM1, C22orf23, PLEKHG5, ZNF560, SRD5A1, MNMIP1, NEK11, CAPS2, NPL, PGM2L1, ACVR2A, FAM91A1, PTN, SOWAHC, IGSF10, DNAJC2, AUTS2, CCNDBP1, TCTN1, ARL17A, PRTG, MVP, RSPH4A, PALM, SPATA20, CCNG1, GAS2, AFF1, HUNK, SLC5A6, COX7A1, ALAD, MLXIP, ACOT4, PRRC2C, RILP, FNBP4, OLFML3, RPS2, BBS10, GAR1, GAPDHS, RHNO1, MPV17, GABPB1, SH3BP4, CERS1, MARCKSL1, PTPRJ, STRADB, PIGA, RNF44, IL4R, PCYT2, MTUS2, LARGE1, OXLD1, ASB13, FBXL19, TRIM46, CREG1, SPATA6, PCDHGC5, MORC4, KDM6B, SAFB, CYTH1, AAK1, OGN, ARMCX1, TNFAIP6, SPAG1, NBEAL1, DRC11, TEAD1, TMEM51, SYCE1L, TIE1, HNRNPU, NOVA2, FADS2, CASZ1, HYAL2, RPS4X, MARK1, RASAL3, GAN, PI4KA, CAMKMT, ZNF121, OPN3, DICER1, CALML4, MSMO1, GALNT11, SGCG, MAFK, IL17RE, GIMAP6, LNP1, SOCS5, CCDC89, NDP, CHMP3, SURF1, SCML2, MMRN2, COL4A1, TNFRSF25, FGF16, CASP3, MET, RPS18, DUSP28, LIMD1, TOMM7, DPH7, CD55, CTDSP2, BBLN, ADORA2B, DEK, RPS9, LURAP1, ISM1, BCAM, CCDC85C, ILKAP, TRPC4, SULF2, SYNGR1, AP2A1, VWF, ISL2, SAT1, GABRB3, PLAAT1, FDFT1, OTUD6B, KATNAL2, BAIAP2, SHISA4, PURG, PPP1R36, MYOZ2, PGBD1, ABHD6, IQGAP3, DFFB, TMEM132A, TCEAL1, COL5A1, RPL13A, RUSF1, SARDH, PLPP2, PTCH2, FZD9, RFTN2, GPC4, CD81, SMDT1, TOE1, HCFC1R1, LIN7B, CTDSP1, DGCR6, ANKRD52, EXTL1, UIMC1, SPACA9, CAMK2A, ZNF141, TEX264, B3GALT4, IFI6, SOX15, CLIP3, LRRC7, DCAF16, ZBTB22, SSTR1, IDI1, LACTB2, CSTF2, SERINC2, YBX1, SQLE, FGFBP3, ARID3B, ZNF671, KMT2B, NR5A2, TPGS1, AKR7A2, ADH5, SNRNP48, ZMYND12, NXPE3, CCDC106, HCN2, FXYD1, MROH6, ZNF785, AGRN, IFITM2, SCD, HSPG2, PPP2R5A, EMP3, LSS, ALDH9A1, TCFL5, CST6, PDZD7, FN3K, CARD8, TLNRD1, LRRC32, F11R, SCARA3, RPL30, MPC1, PPAT, LIMS2, CTSL, NSMF, ZNF442, TTC29, KLC3, HOXA5, EMILIN1, TDRD10, TEAD4, CCDC92, LTBP2, RPSA, PLAT, WDR54, COPS7A, LRRC8A, CPXM1, ZNF782, C16orf46, NRF1, B4GALT2, SLC16A2, LRP3, WDR4, IL15RA, STX11, TPP1, VSIG10L, COA5, FOXP1, GPRC5B, MEGF6, POLR3GL, PAXBP1, RNF122, APOBEC3C, SANBR, BTBD19, SIPA1L1, ANKMY1, INF2, SELENOW, OCLN, KAZN, DNAJA4, ALDH4A1, FUBP1, P4HA1, HNRNPH3, BATF2, LZTS1, PGM1, TBCD, OCEL1, SHB, CYP51A1, VEGFB, CEP76, SLC25A6, EFNA1, SSU72, REEP6, CCDC80, EXOC4, TMPRSS2, USP1, TBC1D22B, SHTN1, POSTN, KCNK6, PDLIM4, PDE7B, ST3GAL3, BCAT1, TMEM54, SPG21, KLF13, GPR153, SLTM, FAHD2B, PRKAG1, NFKBIB, NCOA5, RPLP0, MMP24OS, LAMA1, SLC39A10, CCDC18, FAT1, RPL18A, CFAP68, TTF2, MVD, SPIN2A, ECI1, SUN2, CADM4, ZNF614, BRI3, MAST4, EIF4E3, GCNT4, FBXO16, EXOC2, ZBTB39, TNFSF13B, HPD, DHX34, CATSPER1, SPAG8, ACAT2, PKN3, CHN1, ARRDC4, TOB1, ARID1A, OLFM1, DISP2, ZER1, UPF3B, EPAS1, MDGA1, ECH1, TNFRSF1B, CPPED1, CYB5A, DGCR6L, ZNF581, OSR1, SREBF1, MAFB, MSX2, PEX6, MYRIP, MAGIX, GNG10, TRIB1, RARRES1, H2AC11, RAB39B, NR1H3, RPL7L1, MTMR7, CREBZF, PAXIP1, H2AC19, FUT1, THAP8, MCRIP2, YTHDC2, ROPN1L, NACAD, NFYA, PUS7, ASAP3, SAFB2, TNFRSF10A, RPGR, EPB41L4A, SPRED3, CMC4, GALNT12, PCDHB7, KLHL41, SLC6A17, PCDH17, POFUT4, MSR1, NEURL1, BCL7A, KNOP1, MVB12A, MARCHF2, TMEM223, HTR2A, PHC2, DGKE, HYOU1, CFLAR, HSD17B11, CGNL1, MAP3K11, SH3TC1, ELK1, CRELD1, PVRIG, B2M, ZNF552, PSME4, EZR, UAP1, HCST, HSD17B4, ACIN1, NTAN1, PROSER1, FBXL17, MGAT4A, FAM24B, NEFL, CBX2, SRPX2, NEFH, OLFML1, BACE1, PLD1, UBE2D4, MGAT2, SYNJ2, SLC31A1, CARD10, RNASET2, CENPS, AFAP1, ATP8B4, RRP1, GNAT2, PEDS1, FGD5, TMEM201, DDX3X, RSU1, GBP4, UROS, HES4, SH2D3C, ZNF48, IL18BP, RRP7A, NUP43, SELENOM, AFDN, AACS, NSUN2, ABCC1, H2BC5, TRAF2, HOXB6, LRRIQ1, FGF14, FASN, CC2D2A, HMOX1, ADD3, FLI1, CCDC134, PTPRR, LOC102723996, PON2, TSPAN31, PLCG2, JUP, PLS3, CTPS1, TMEM266, LBH, MPG, LRFN3, ADSS2, RPS17, HSF4, NFATC4, BEX5, PSPH, ZNF117, TRAPPC9, PCSK1N, C15orf61, TMEM191B, ZNF684, ZSCAN2, CCDC150, OGDH, GOLM1, RNLS, H2BC4, TMEM170B, MUC1, ZNF792, HS3ST2, GPC2, TMEM123, AKAP17A, LSG1, RAPGEF2, CTDNEP1, ARHGEF15, DAPK1, THG1L, SLC25A1, CIB2, PABPN1, SNX21, PLEKHO1, SLC2A4RG, PLBD2, MID1, COL4A2, RAMP1, INPP4B, NME3, CMIP, SLC25A43, SACK1G, FBXO45, CYP27C1, MED10, GLIS2, BAG3, EHBP1L1, CAPN5, ORC2, C2CD2L, CCDC91, ATP6V1C2, NRIP1, NSD2, SNAPC1, SP9, CKMT2, CEP170, CLSTN3, ABI3BP, H2AC18, SFT2D2, TPT1, SYN2, FAAP20, RBM28, CRTAC1, C8orf82, H2AJ, NATD1, FSTL1, DPM3, SCPEP1, TRAF3IP2, CHURC1, GDF11, GIMAP7, SALL2, SMAD7, LRTOMT, CCDC86, DNMT3A, MALL, PHTF2, RELL1, CPNE8, MINDY2, STAT4, BBOF1, SERPINA3, ANXA6, VPS51, CCL28, OTUD3, NUP58, KCTD18, ASPHD1, GPC1, MYCL, PAK4, COQ8B, PEPD, NOS1AP, SRSF3, NET1, SEC14L2, GNB3, MT-ND4L, PCDHB2, SLC66A3, IDH1, ASPM, UBAP2, SFPQ, CEP135, ETFBKMT, WASHC5, KNDC1, RPS20, COL9A3, STEEP1, NR4A2, PPFIA3, GIMAP4, PXYLP1, GPR19, CAMK2N1, VHL, PITX1, CDYL2, SULT1C4, GFRA2, SRSF7, ABHD5, CAMSAP1, IDS, CNTRL, PRKRIP1, GLDN, ZNF106, RELT, IL32, STK17A, RBM24, STAT1, MAFF, NXF1, DDX52, CDH4, BPHL, ZC2HC1C, C1orf53, CA12, HYKK, RAB7B, CD4, SHROOM2, STS, ARHGEF28, SIRT4, C18orf32, CD99L2, SNX18, FAM171A2, YBEY, ABHD14A, TACSTD2, SPTLC3, RIGI, ADCY4, LRWD1, RAB40B, OLAH, RPLP1, ARL2, DNPH1, PDCD4, FADS1, NINJ2, GUK1, TMEM143, MROH8, SEL1L3, EIF4B, SYNGR3, ZNF318, RPL13, BAK1, CDH11, GRIK5, TMEM45A, PTH1R, CEMIP2, GBP5, STK16, ZDHHC21, SF3A2, SLC4A5, TIMP3, TARBP1, CFAP410, SEZ6L2, ZSCAN21, ACTR1B, GNPTG, GGACT, LRFN1, BBS9, ZNF599, PLAGL2, RBBP6, HOXB8, PITPNM3, PLSCR1, ZNF429, ZNF17, MATN2, RPL12, BEND7, A4GALT, NCKAP5, SFT2D1, TCERG1, CCND1, MMAB, TMCC3, PIP4P2, GNL3L, RALA, LRMDA, TRNP1, NUDT7, DPP7, SMIM20, RIMKLB, GTF3A, CWF19L1, JMJD6, RAPGEF4, CHML, TXNRD3, SLC2A10, ANKRD9, CCDC157, TSPAN2, SPIN2B, SPRY4, RFC4, CLDN7, IDNK, INA, HDAC11, CRY1, H2BC12, ZNF233, CBLN3, GDF3, GAS2L3, SLC17A5, ABLIM1, ZNF521, SELENBP1, FAM174B, SOX9, DFFA, CEP85, FOXP4, ABHD8, BTN2A1, EIF3J, GPAA1, GMEB1, FBXL2, RPL37A, KYAT1, SLC12A7, MRAS, PGAP3, DBI, CYSTM1, MTHFD2, SLCO2A1, ZNF773, NFKBIZ, AFG2A, STX3, RNPEPL1, ECE1, GPC3, FGFRL1, CYP1A1, SNTA1, MSH2

Column: 41598_2025_18678_MOESM6_ESM.xlsx-Main-_3C_all_DEGs-Unnamed_1
Genes (918): PPP2R2C, NEURL1B, ZBTB16, CCN3, ARHGAP25, FAM124B, FOXQ1, PENK, ARHGEF5, FOXD2, POPDC3, DDIT4L, DYNLT5, PDGFRA, TBX15, EGR1, TSSK4, HS3ST3B1, BCL6B, ACSS3, CDC42EP5, CCN5, WDR45, SV2A, SERPING1, LMTK3, ADAMTS5, C15orf62, AK8, MTARC1, FNDC1, NMNAT2, LCAT, TEAD3, AMDHD2, S100A1, KIT, CLEC11A, CYP19A1, RALGAPA2, PID1, TRMT9B, RGL3, KCNMB3, PIK3C2B, FAM110B, TM6SF2, PROCA1, RASSF2, CYP7B1, ADAMTS4, MLANA, SCN3B, SNTB1, LYPD3, FGFR4, CD200, SLC6A9, ASS1, COL1A1, GJA4, MYLK4, PIGZ, MFSD6, HOXC8, MDM4, ITGA9, ABCA1, APOL6, TTC39A, SLC7A7, FOXP2, LYPD5, DAPK2, TMEM178A, VLDLR, CACNA1G, C1GALT1C1L, SOD2, COL7A1, GARIN1A, PDE2A, ZNF519, AOC2, SYNGAP1, DENND2C, GREM1, FAM156B, NRIP2, EFS, COL1A2, C11orf87, FIBIN, CCDC88C, BMP2, LONRF3, ITGA10, AK5, STX1B, CCN4, SOX18, PTGES, BAALC, JPH2, CEMIP, PPFIBP2, SVEP1, DZIP1L, ESPNL, YPEL3, CLMP, TIMP1, A1BG, SNX22, CDNF, GPAT3, MINAR1, IMPA2, IRS1, TMTC1, EDNRA, SCUBE2, AHR, RFX8, MYO16, LXN, PTPRN2, ARHGAP27, SPTB, SERP2, DGKI, HS6ST2, GPR146, CCDC78, NPIPB4, HID1, KIF27, CPS1, TYMP, CORO6, AKAP13, SPDYE1, AOX1, C3, IL3RA, BMPER, GALNT15, ABCG1, DRC10, SOCS1, HOXC11, MLPH, INCA1, EEPD1, VSTM4, EN1, MAN1C1, CD163, TMEM200B, CSMD2, PLCB4, FHOD3, SMAD1, SYNPO2, FAM156A, NOTCH3, IL34, TGFB3, MSS51, PCSK6, PRR22, KIFC2, SOCS2, ELFN1, ADAM19, BAHCC1, MKX, ARHGEF25, BRICD5, AZIN2, SLC44A3, GABBR1, CLHC1, CXCL16, CSTA, ZNF366, CRYGS, PCDH19, COMP, ZNF418, ZHX1-C8orf76, QRICH2, NPIPA3, MAB21L1, APOL3, NTF3, TTC7A, PAN2, LRRC46, CLEC2B, CREB3L1, BAIAP2L2, SLC26A6, ITGA8, GRK5, GAS7, KCNJ5, C10orf90, FRAT1, CAMK2B, ZCCHC24, ADAMTS13, IL16, NBPF9, RYR3, RUNX2, TCF19, LRRC34, PALD1, PAX3, CAPN3, SORCS2, BMERB1, PINLYP, GAS1, SESN3, SPTA1, PPP1R16B, ARHGEF4, ARL11, PCDHB16, CLDN5, CHST7, TESK2, DUSP10, HSPB2, SHC4, ATG16L2, NUTM2G, CLCA2, SPIRE2, ADAM33, MOK, CD40, SGIP1, AGAP6, DUOX1, AHRR, EHD3, ZNF844, GRAMD1B, C1QTNF1, LIMCH1, GIGYF1, CLCF1, CDC14B, ANK1, FGF7, SAMD15, PIF1, SCN9A, PRDM1, SEMA4A, SPINK5, INSYN1, RHPN1, TLCD2, ARHGAP6, PTPRM, PROX1, FBXL8, WDR81, SPDYE2B, TCP11L2, FCRLA, GOLGA8H, FTH1, IL1R1, C10orf105, EEIG1, PGAM2, C1R, SATB2, DSP, CHRD, COL6A2, CYP1B1, ADRA2A, IL33, N4BP3, CTDSPL, GAB1, NPIPB3, KCNE4, ABTB2, GOLGA6L9, PDZRN3, CEP19, DCHS2, ZNF491, STC1, TBX19, TRPV1, HSPA12A, SPDYE6, CD82, ANKRD36, GRIA3, SERPINF1, ELMO3, PARP6, GRIK2, NID2, HDAC5, COLEC12, DMKN, FSD2, SKAP1, CYS1, LRRC2, GCNA, LRRC15, RHCE, MARCHF10, PDK4, DNAJC22, THBD, ITPKB, LMO2, CELSR2, NKX6-1, MXI1, NHS, GNG2, TNC, ZNF219, KIRREL3, UCN2, NBPF8, ABCA9, RSRP1, ATP10A, MYO5B, UBALD2, PBX4, GABRE, AFAP1L2, C1orf21, ALPL, CES1, HOXB3, CD34, GLT8D2, ANKRD10, EVI2A, MGST2, FBLN2, RAET1G, GLIS1, PLEKHH3, ATP6V1B1, MYO5C, KCNMB4, XG, NBPF19, BEAN1, FMOD, ADAMTS14, CXCR4, CNNM1, SETBP1, DMPK, ABCA6, IRAG1, SLC14A1, AGAP2, ITGBL1, CRMP1, HS3ST1, LPIN3, CHST15, TXLNB, KRTAP1-5, BEST1, CRLF1, YPEL1, KCNN3, GRAMD2B, GIMAP8, SNAI2, DRC1, DOCK2, JCAD, C21orf58, C6orf141, NPR1, SPACDR, GREM2, JPH1, ARHGAP33, TNFRSF11B, PCDHB6, SCARF2, MYLIP, HSD11B1L, APBB1IP, NPIPB13, FAM167A, OXTR, ZMYND10, PAQR5, C12orf75, CDKN1C, PRPF40B, EBLN2, ACP5, INKA1, TRIM61, PLXNC1, FOXF2, RPP25, FIGNL2, NR4A3, GOLGA8B, IHO1, CFB, NPIPA7, NXPH3, WDR62, C10orf143, PAG1, ZIC1, KAZALD1, RALGDS, LHX6, TMEM63A, BTG1, DNAH17, NPIPA5, RGCC, DPT, APCDD1L, XDH, ACACB, CLXN, EMX2, SLC22A23, MYO7A, AGAP4, STAC3, LAYN, MEI1, LYVE1, PCDHGA6, IGSF3, STARD9, VASH1, FBLN1, PERM1, RBP5, RNF128, PDGFRB, CCDC57, LYN, IRX2, PCDHGB1, SCNN1D, KDR, PIK3AP1, CACNA1C, CTSK, PPP1R3F, ALDH3B1, RIMBP3, PCDH12, DOCK5, ITPRID2, WDR27, INKA2, SH2B2, C1QL1, EMP2, PRR5L, SLC25A45, BDKRB1, CCDC13, OSBP2, PARD6A, HEY1, WFS1, ADM, ZNF736, FAM167B, ADD2, IRX3, TENM4, ABCC3, MYCN, ID4, TMEM37, TMC8, TMEM26, GPR160, EPDR1, FNDC10, TNFSF10, COL6A3, FAM78A, NPIPB11, PITX2, STEAP2, KRABD1, ANKRD36B, CSGALNACT1, ADAMTS2, TWIST2, CHRNA10, FAP, RGS11, SORT1, CARD9, EIF2B2, WNT5B, ACSL5, KCNS2, LNX1, L3MBTL1, SEMA6A, TMEM273, PPFIA2, NOSTRIN, ADAMTSL4, DDR2, CORO2B, KIF17, FCRLB, MISP3, UNC5A, CPM, LYPD6B, CRISPLD2, LGALS3BP, SYCP3, CREBRF, ZNF224, ARNT2, HTR2B, ALX3, DCUN1D2, PLPP3, DHX58, C1RL, AKR1C2, GCK, CEACAM21, LY6K, MRC2, FOXD1, B3GNT9, TGFBR3L, PRSS12, TMEM86B, NR4A1, GALNT18, LENG9, CYP39A1, SFRP2, PMCH, CCDC74B, CPA3, LRP1, TUBGCP6, EDNRB, PPARA, CCL23, LPAR1, TP53I11, GLI2, CFAP69, CASTOR1, ADGRB2, CLIC2, IGSF22, CD36, PSD4, THEMIS2, AGAP9, BRSK1, CALHM2, ZNF300, KLHDC8B, LAMA2, HORMAD1, IKZF2, GPRIN3, MX2, CEBPD, MME, ZGLP1, HOXC6, IRS2, ZNF575, ZNF385D, EML6, CYP26B1, PCDHGB2, PTPRU, CNTN3, ZNF75D, TTLL3, HOXC5, PPM1H, RUNX3, TWIST1, GPR173, PGF, SCGB2B2, CSAD, STON2, MTCL3, CHST1, AURKC, EPHX4, ABCA8, TMEM119, WSCD1, GYG2, PRKG1, ARHGAP28, N4BP2L1, GYPC, SLC1A3, SYCE1, TRIB2, TSHZ2, CADM1, SLC15A3, KIF19, DLX1, SH3PXD2A, C8orf88, NBPF26, DIRAS1, MMP3, RAET1E, ARRDC2, FAM89A, AKR7A3, ABTB1, DENND2D, TENM2, LMO7, FMN2, HR, ANKRD33, RRAGD, TMEM132B, WNT5A, CHPF, ABCA4, STON1, CCBE1, DPP4, EPOR, ST6GALNAC6, MXRA8, NFKBID, NPFF, PODN, TMEM38A, PRR16, CYGB, PAMR1, SLC16A6, CA5B, LDB2, FAM184B, BCL2L11, KIAA1614, PRRT2, DAAM2, CBX7, CAPS, CPED1, EBF1, KIAA0040, NPIPB5, TMEM140, CREG2, HLX, PSMB9, VAV3, PKD1, KCNF1, RENBP, CLEC12A, SGCA, CTRL, GPR137C, CLU, BDKRB2, C3orf70, OVGP1, GRIA1, CETP, ACAP3, COL5A3, SLC9A9, OBSL1, HCN3, SEMA4C, CCDC102B, LSMEM1, S100A3, NEK10, KLHDC9, PAX8, TSPAN18, GSDMB, CXXC5, GPR162, IGIP, FREM1, DCN, NPR3, TFAP2C, ADAP1, MAPK8IP3, TMEM229B, KRT17, AXIN2, APOB, GSE1, RADIL, CEL, ZNF431, SUSD2, RNF144A, IFIT3, GOLGA8A, USP31, CNR1, SEC31B, ZNF655, PLEKHG1, NYAP1, CTAG2, TSNAXIP1, UNC5B, ABCA7, GCHFR, DLL4, KCNJ15, CRACR2B, ZNF688, ALPK2, MT1M, ADAMTSL5, FCMR, TRPC3, TRPA1, CORO7, FOXL2NB, COL6A1, HES7, DCLK2, PPP1R14C, C1S, ORAI3, PRDM8, HOXC4, SBSN, MEIS3, UCP2, BHMT2, APOL4, C20orf204, GRTP1, MYLK, PRR5, RAB42, NPIPA9, IL7, IL36R, WNT9A, CPZ, FN1, RASSF4, TMEFF1, ANKRD29, ROR2, VGLL4, TNS2, MPP3, DOK6, PCSK9, SH3TC2, FAXDC2, KANK2, HLA-B, OSBPL5, GDNF, MFAP4, FLRT1, TM4SF18, ARSI, CCDC136, RBM47, ZNF214, AMPD3, NPIPA1, DND1, SMIM3, AS3MT, PLPP7, IRX5, SNCB, ELN, NTNG2, AMY2B, HEYL, ISG20, CXCL11, FAM227A, PTGIR, RNF125, SIX1, BMF, LTB4R, SLIT3, THSD7A, KRT34, EREG, SHOX2, C2orf81, B3GALT2, CFP, GYPE, CFAP44, CMKLR1, NBL1, ITGA1, BICC1, DNAH1, CDK15, ANKRD36C, ISLR, ADAMTS9, ANKDD1A, PRRX2, NRROS, KCNK2, RHD, ATP2B1, LRRC37A3, IRX1, MYOZ3, ADM5, CPAMD8, APCDD1, KRTAP2-3, NRL, FBLN7, RASGRP3, PTGFR, CRYAB, CAVIN4, SALL1, LENG8, ST3GAL5, PLXDC2, BOC, SLC11A1, TRPV3, TOM1L1, LAT, HRNR, NUPR1, EMB, AFAP1L1, RAB3IL1, AGBL3, ABCC5, MYZAP, KLRG1, HTRA3, ESYT3, CHRNA1, FBXO43, SMOC1, BMP8A, NEO1, CXCL5, SPEG, CKB, NBPF3, RGN, RNF182, EFHD1, KLF17, TNFRSF4, MYO7B, DEPP1, F2RL3, GPIHBP1, NPAS1, CHRM2, ZNF493, EMILIN2, GDPD3, AKR1C1, SCAMP5, GABBR2, TBX2, LRRC73, KCNS3, CACNA2D4, SYCP2
